Paper: PMC8446628
Gene lists read by software from the paper's tables and supplementary files (Rummagene). Names were converted to human gene symbols, whatever the organism studied; row order is not kept.

Column: Table_2.docx-0-Unnamed_0
Caption: of immune cellular functions, and thus have been considered as candidate CESC model components (**Table S2**)  Click here for additional data file
Genes (60): FCER2, CD79A, BLK, IGLL5, CD1B, CD1A, CCL25, MEIKIN, RGS13, CHIT1, CLEC4C, PTCRA, CD1E, CCR7, FCRL2, AMPD1, CCL21, PNOC, PLA2G2D, TNFRSF13B, FCRLA, HMHB1, CADM3, P2RY12, ZNF80, MZB1, GZMK, CCR6, ANKRD55, PSMA8, FCRL5, FLT3, NME8, GTSF1L, TNFRSF17, IL2, CCL23, JCHAIN, GNG8, CRLF2, ACKR1, LCN6, LY9, CLEC6A, BFSP2, MS4A1, CXorf65, CCL19, TCL1A, MYBPC2, PVALB, CLEC10A, LGALS2, ZNF831, MAL, CD1C, KCNA3, GH1, P2RY10, TIFAB

Column: Table_1.docx-0-Gene_Symbol
Caption: normalized to GAPDH. The sequences of primers used in this study are listed in **Table S1**  Click here for additional data file
Genes (5): PLA2G2D, GAPDH, CHIT1, GNG8, GTSF1L
